Paper: PMC13638593
Source: Rummagene, which extracts columns of genes from supplementary tables. Genes are given as human symbols even where the study used another organism, and not in the table's order.

Column: v1.xml-TABLE_2-Gene_symbol; v1.xml-TABLE_3-Gene_name; v1.xml-TABLE_4-Gene; v1.xml-TABLE_5-Target_protein
Genes (7): ANKRD44, ARHGAP39, FAM171B, FBXL19, FIBIN, FITM2, SPTBN1
